Gene lists read by software from the paper's tables and supplementary files (Rummagene). Names were converted to human gene symbols, whatever the organism studied; row order is not kept.

Genes (8): BGLAP, COL1A1, CTSK, GAPDH, MMP9, NFATC1, ROR2, WNT5A
Column: bt-34-6-1424-supple.pdf-0-Unnamed_0

Paper: PMC13725003
